Source: Rummagene, which extracts columns of genes from supplementary tables. Genes are given as human symbols even where the study used another organism, and not in the table's order.

Genes (30): ALOX12, CALD1, CAVIN2, CLU, CMTM5, ENDOD1, FRMD3, FSTL1, GP1BB, GUCY1B1, ITGA2B, ITGB3, JAM3, MMD, MYL9, MYLK, PBX1, PDE5A, PF4, PPBP, PRKAR2B, PROS1, SELP, SLC24A3, SPARC, THBS1, TPM1, TREML1, TTC7B, TUBB1
Column: v1.xml-Table_2-Unnamed_0

Paper: PMC7001736
